Source: Rummagene, which extracts columns of genes from supplementary tables. Genes are given as human symbols even where the study used another organism, and not in the table's order.

Genes (546): AAK1, ABRACL, ABTB1, ACTG1, ACTN1, ADD1, ADI1, ADSS2, AGPAT2, AGTRAP, AHNAK, AKNA, ALDH2, ANAPC11, ANAPC5, ANP32B, ANPEP, ANTKMT, ANXA11, ANXA2, ANXA7, AP2M1, APAF1, APLP2, APOBR, ARF3, ARF5, ARHGAP9, ARHGDIB, ARHGEF2, ARPC4, ARRB2, ASGR1, ASGR2, ATP5F1A, ATP5ME, ATP5MG, ATP6V0D1, ATP6V1B2, BASP1, BCAP31, BCKDK, BCL7C, BRK1, BTF3, CALM1, CAMTA1, CANX, CAP1, CAPN1, CARD19, CARD8, CARHSP1, CAST, CBL, CCDC69, CCM2, CCNDBP1, CCNI, CCNY, CCR2, CD14, CD33, CD36, CD4, CD44, CD52, CD63, CD93, CD99, CDA, CDC42EP3, CDC42SE1, CELF1, CERS2, CHP1, CHPT1, CKLF, CLTC, CLU, CMTM3, CNIH1, CNPY3, COMMD6, COMMD8, COMT, COPA, COPS9, CORO1C, COX7A2L, CPD, CPPED1, CPVL, CREB5, CRIP1, CRTAP, CSDE1, CSNK2B, CSTA, CTDNEP1, CTDSP2, CTNNA1, CTNNB1, CWC15, CYP27A1, DBI, DCAF7, DCP2, DCTN2, DCTN3, DDX17, DGKZ, DHRS4, DIAPH1, DICER1, DNAJC5, DOK2, DPM3, DPYSL2, DUSP22, DUSP23, EEF1A1, EEF1B2, EEF1G, EEF2, EIF1AX, EIF2S3, EIF3F, EIF3H, EIF3L, EIF3M, EIF4B, EIF4EBP1, EIF4EBP2, EIF4G1, EIF4H, ELOVL1, EMB, EMC6, EMP3, ENO1, EPN1, EPS15, EVA1B, EVI2A, EVI2B, EZR, F13A1, FAM107B, FAM120A, FAM174C, FAM89B, FBXL5, FBXO7, FGFR1OP2, FLII, FOLR3, FOXP1, FYN, GABARAPL2, GAPDH, GAS7, GASK1B, GCA, GCHFR, GIT2, GLG1, GLIPR1, GLT1D1, GMFG, GPCPD1, GPX1, GPX4, GSN, GSR, GSTP1, GTF2A2, GTF2I, H2AZ2, H3-3A, HAUS4, HCFC1R1, HDGF, HEBP1, HEBP2, HELZ, HEXB, HINT1, HIPK3, HNMT, HNRNPD, HNRNPM, HOMER3, HOOK3, HP1BP3, HPCAL1, HRH2, HSD17B10, IAH1, ICAM3, IFNAR1, IGBP1, IL17RA, IL27RA, IMPA2, IMPDH1, IQGAP1, IQGAP2, ISCU, ITGA5, ITGAE, ITGAM, ITGB1, ITGB2, JAML, KCNE3, KDELR1, KDELR2, KIAA2013, KIF22, KLF13, KPNB1, KRT10, KRTCAP2, LASP1, LBR, LENG8, LEPROT, LGALS1, LGALS2, LGALS3, LILRB3, LILRB4, LITAF, LRP1, LRRFIP2, LSM2, LTA4H, LYZ, MAF1, MAP3K3, MAP4K4, MAP7D1, MAPK1, MARCHF2, MARK2, MARK3, MAZ, MBOAT7, MBP, MCUB, MEGF9, METAP2, METTL9, MFNG, MGST1, MGST3, MIF, MLF2, MLXIP, MPG, MPP1, MPST, MRPL20, MRPL33, MRPL36, MRPL51, MRPS34, MRTFA, MSL3, MTCH2, MXD4, MYADM, MYL6, MYO1F, MZT2A, MZT2B, NAA38, NACC2, NCF1, NCKAP1L, NCOA4, NDUFA11, NDUFAF8, NDUFB1, NDUFB9, NDUFC1, NECAP2, NENF, NFAM1, NFE2, NFIC, NICOL1, NIN, NME3, NOTCH2, NPEPPS, NQO2, NRBP1, NSA2, NSFL1C, NUMB, NUP214, OGFRL1, OGT, OLA1, ORAI1, ORAI3, OSBPL11, OST4, OSTC, OTULINL, PABPC1, PCBP2, PDLIM7, PECAM1, PEPD, PFN1, PGAM1, PGD, PGLS, PHF21A, PICALM, PJA2, PKM, PLBD1, PLEKHB2, PLIN3, PLP2, PNKD, POLE4, POLR1D, POLR2I, POLR2L, POU2F2, PPM1F, PPM1M, PPP1CA, PPP1CC, PPT1, PRDX2, PRDX6, PRKACA, PRKAR1A, PRKCSH, PRPF8, PRR13, PSMA1, PSMD13, PSMD9, PSTPIP1, PTAFR, PTBP3, PTOV1, PTRHD1, PXN, PYGL, QPCT, R3HDM4, RAB14, RAB27A, RAB31, RAB32, RAB34, RAB3D, RABAC1, RAC1, RACK1, RALBP1, RASGRP4, RASSF2, RASSF3, RBM17, RBM5, RBM6, RBMX, RBPJ, REEP5, RETN, RGS14, RGS18, RNASE6, RNF130, RNF24, RNPEP, RPL10, RPL10A, RPL13, RPL15, RPL17, RPL22, RPL23A, RPL26, RPL27A, RPL3, RPL36A, RPL37A, RPL39, RPL4, RPL5, RPL6, RPL7, RPL7A, RPL9, RPLP0, RPLP1, RPN1, RPS10, RPS14, RPS17, RPS19BP1, RPS21, RPS23, RPS24, RPS26, RPS27A, RPS28, RPS3, RPS3A, RPS4X, RPS6, RPS6KA1, RPS7, RPS8, RPSA, RTL8C, RTN3, S100A10, S100A12, S100A4, S1PR4, SCAMP2, SCNM1, SEC11A, SEC61B, SELPLG, SERBP1, SERPINB6, SET, SF3B2, SH3BGRL3, SHKBP1, SIGLEC9, SIRPA, SLC12A9, SLC38A10, SLC6A6, SLC75A1, SLCO3A1, SMIM7, SMS, SNRPF, SORL1, SPPL2A, SREK1IP1, SRSF9, SSR1, STAG2, STING1, STMP1, STUB1, SVBP, SYK, TACC3, TAGLN2, TALDO1, TBCA, TCEA1, TESC, TGFBI, THRAP3, TIMP2, TKT, TLN1, TLR4, TM9SF2, TMA7, TMEM127, TMEM167A, TMEM176A, TMEM176B, TMEM183A, TMEM256, TMPO, TMT1A, TMUB1, TNFRSF1A, TNRC18, TNRC6B, TOLLIP, TOMM20, TPGS1, TPST2, TPT1, TRAF3IP3, TRAPPC1, TRIOBP, TRIR, TRMT1, TSC22D4, TSEN34, TSPO, TSR3, TTC39C, TUFM, TWF2, TXNDC17, TXNL4A, TYK2, UBA1, UBA52, UBE2D2, UBE2J1, UBE2J2, UBE2R2, UBL5, UCP2, UFC1, UFD1, UQCRQ, USP22, UXT, VCAN, VIM, VMP1, VNN2, VTI1B, WASF2, WDFY2, WIPI2, WNK1, XRN2, YBX3, YIF1B, YIPF3, YIPF4, YPEL3, YY1, ZBED11, ZBTB7A, ZDHHC7, ZFP36L2, ZNF106, ZNF385A, ZNF467, ZSWIM7
Column: Supplementaryfile1.xlsx-Sheet6-Supplement_Material_6_High-expressing_genes_of_each_myeloid_cell_subpopulation

Genes (800): ABCF1, ABHD14B, ABTB1, ACP5, ADA2, ADAM17, ADAMTS2, ADD3, ADH5, ADIPOR1, ADISSP, ADK, AHR, AIMP1, AKIRIN2, ALDH1A1, ALDH2, ALDH3B1, ALG13, ALKBH7, ALOX5AP, AMZ2, ANAPC13, ANKRD28, ANXA1, ANXA2R, AOAH, AP1S2, AP3S2, APBB3, APEX1, APH1A, ARF4, ARHGAP24, ARHGEF6, ARID5A, ARL4A, ARL5A, ARL5B, ARMC5, ASAH1, ASGR1, ATF3, ATF4, ATG2A, ATG7, ATP11B, ATP5F1C, ATP6AP2, ATP6V1F, ATRAID, AZI2, AZIN1, B2M, B4GALT1, BABAM2, BCAS2, BCCIP, BCKDHA, BCL10, BCL2A1, BCL2L13, BCL3, BCL7B, BCLAF1, BEST1, BFAR, BHLHE40, BIRC2, BLOC1S6, BLVRB, BNIP2, BNIP3L, BTAF1, BTF3, BTF3L4, BTG2, BUD31, C12orf57, C15orf61, C16orf54, C18orf32, C1orf162, C1orf52, C5AR1, CACNA2D4, CAPG, CAPZA2, CAT, CCDC59, CCDC85B, CCL3, CCL3L1, CCL4, CCL4L2, CCNH, CCNL1, CD300C, CD300LB, CD302, CD33, CD58, CD68, CD83, CD86, CD9, CDA, CDC34, CDKN1A, CEACAM4, CES1, CFP, CHCHD10, CHD2, CHIC2, CHLSN, CHMP1B, CHMP2B, CHMP5, CHRAC1, CIDEB, CIMAP1B, CINP, CIRBP, CITED2, CITED4, CKAP4, CLCN3, CLEC12A, CLEC4A, CLEC4D, CLEC4E, CLEC7A, CLIC4, CLK1, CMPK2, CMTM3, CNBP, COA1, COA6, COMMD1, COMMD2, COMMD4, COMMD9, COPS2, COPS3, COQ10B, COXFA4, CPQ, CPSF7, CREG1, CRLS1, CSF2RA, CSGALNACT2, CSRNP1, CST3, CSTA, CTBS, CTSA, CTSH, CTSS, CTSZ, CUTA, CWC25, CXCL2, CXCL8, CXCR4, CYB561A3, CYB5R1, CYC1, CYCS, CYP1B1, CYP27A1, DARS1, DAZAP2, DCTN4, DDIT3, DDIT4, DDX21, DDX39A, DDX3Y, DDX5, DECR1, DEDD, DEDD2, DEGS1, DENND5A, DLD, DNAJB6, DNAJB9, DNAJC4, DNPH1, DNTTIP1, DNTTIP2, DPEP2, DPH3, DRAM2, DRC8, DRG1, DUSP1, DUSP2, EAF1, EAPP, ECH1, ECHDC1, ECHS1, ECI1, EGR1, EGR2, EHD1, EID1, EIF1, EIF1B, EIF2A, EIF2AK2, EIF2B1, EIF3E, EIF3G, EIF4A1, EIF4A2, EIF5, EIF5A, EIF6, ELF1, ELL2, ELOVL5, ELP5, EMD, EPC1, EPSTI1, EREG, ERLIN2, ERN1, ERP29, ERP44, ESD, ETF1, ETFA, ETHE1, EVI2B, EXOSC4, FAM204A, FBRS, FCAR, FCGRT, FCN1, FFAR2, FHL3, FNIP1, FNTA, FOLR3, FOS, FOSB, FOXO3, FRY, FTH1, FUCA2, FUNDC2, FUOM, FXYD5, FXYD6, G0S2, GABARAPL1, GADD45B, GAPDH, GARS1, GCH1, GCHFR, GET3, GGA1, GHITM, GIMAP2, GIMAP4, GLA, GLIPR1, GLRX, GLRX3, GLRX5, GLTP, GNAI3, GNPDA1, GOLGA7, GPATCH2L, GPBAR1, GPR141, GPSM3, GRHPR, GRN, GRPEL1, GSTK1, GTF2B, GTF2H5, GZF1, H1-0, H1-10, HCAR3, HCCS, HDHD5, HERPUD1, HEXA, HEXB, HIGD2A, HIVEP2, HK2, HLA-B, HLA-C, HLA-DMB, HLA-E, HMGA1, HMGB2, HMGCL, HMGN3, HMGN4, HNMT, HNRNPA0, HNRNPDL, HNRNPF, HNRNPK, HNRNPL, HSD17B11, HSPA9, HVCN1, ICAM1, ID1, ID2, IDH3B, IDH3G, IDS, IER2, IER3, IER5, IFFO2, IFI16, IFI27, IFI27L2, IFI44, IFI44L, IFI6, IFIH1, IFIT1, IFITM3, IFNGR1, IFRD1, IL18, IL1B, IL1RN, IL6ST, ING3, INPP5K, INSIG1, IRAK1, IRF8, IRS2, ITGAE, ITPA, ITPRIP, IVNS1ABP, JMJD1C, JMJD6, JOSD1, JUN, JUNB, JUND, KAT5, KBTBD2, KDM6B, KGD4, KLF10, KLF4, KLF6, KLF9, KXD1, LACC1, LAMTOR1, LAMTOR3, LAPTM4A, LAPTM5, LCP2, LDHB, LDLR, LEKR1, LEPROT, LGALS2, LGALS3, LGALS8, LIMD2, LONP1, LPXN, LSM3, LTAP1, LY6E, LY86, LYAR, LYPLA1, LYRM2, LYZ, MAFB, MAFF, MAFG, MAGOH, MAN2B1, MANBA, MAP1LC3B, MAP3K2, MAP3K8, MAPK1IP1L, MAPK6, MAPRE1, MAPRE2, MARCHF7, MARVELD1, MAT2B, MBD4, MCRIP2, MDH1, MED30, MEF2A, MEF2D, METTL21A, METTL23, MFSD1, MGST1, MID1IP1, MIDN, MIF4GD, MILR1, MITD1, MKKS, MMP25, MNDA, MNT, MOAP1, MORF4L2, MPV17, MRPL10, MRPL15, MRPL16, MRPL21, MRPL22, MRPL40, MRPL43, MRPL58, MRPS18B, MRPS31, MRPS7, MS4A6A, MTARC1, MTF1, MTMR6, MYADM, MYL12A, NACA, NAF1, NAMPT, NAPA, NBN, NCOA7, NDUFA10, NDUFA12, NDUFA5, NDUFB5, NDUFS4, NFIL3, NFKB1, NFKB2, NFKBIA, NFKBIB, NFKBIE, NFKBIZ, NINJ1, NIPSNAP2, NKIRAS2, NME2, NMRAL1, NOP58, NPM1, NR4A2, NR4A3, NUBP1, NUDCD2, NUFIP1, NUP58, NXT1, OAS1, OAS2, OASL, OAZ2, OCEL1, OCIAD1, OSER1, OSM, OTOF, OTUD1, OXSR1, P2RX4, P2RY8, PADI2, PADI4, PAIP2, PAM16, PARP8, PATL2, PCBP1, PCMT1, PDCD6IP, PDE4B, PDHB, PDLIM2, PEF1, PER1, PEX16, PFDN4, PFDN5, PFDN6, PFKFB3, PHACTR1, PHB1, PHB2, PHF11, PHF5A, PHLDA2, PICALM, PIK3IP1, PIK3R5, PIM3, PIP4P2, PLAAT3, PLAUR, PLBD1, PLD3, PLEK, PLEKHG2, PLEKHM2, PLIN2, PLK3, PLSCR1, PMAIP1, PNPLA8, PNRC1, PNRC2, POLR2E, POLR2G, POLR2K, POP4, PPIF, PPP1R15A, PPP1R15B, PPP2CA, PPP6C, PPT1, PRKAG1, PRKRIP1, PRMT9, PRR7, PSMA3, PSMA6, PSMB7, PSMD6, PSMG2, PTGER2, PTGES2, PTGS2, PTPN2, PTS, PURB, QPCT, RAB13, RAB1A, RAB5A, RAB9A, RALGDS, RAP1A, RAP2C, RASGEF1B, RASSF5, RB1CC1, RBM18, RBM22, RBM3, RBM7, RBP7, REL, RELA, RELB, RFX2, RGCC, RHEB, RILP, RILPL2, RIPK2, RIT1, RLIM, RNASE2, RNASE4, RNF11, RNF13, RNF138, RNMT, RPA2, RPL11, RPL12, RPL22L1, RPL26L1, RPL28, RPL29, RPL30, RPS13, RPS4Y1, RPUSD3, RRM2B, RSRC2, RTN3, RTRAF, RUNX1, RWDD1, SAP30BP, SAR1B, SARNP, SBDS, SCP2, SCPEP1, SDCBP, SDHC, SDHD, SEC22B, SELENOF, SELENOK, SELENOT, SELL, SEPTIN2, SERPINB1, SERPINB8, SERTAD1, SERTAD2, SETDB2, SGMS1, SH3BGRL, SHISA5, SIGLEC1, SIRPB1, SIRPB2, SKIL, SLC25A5, SLC2A6, SLC35A4, SLC35B2, SLC36A4, SLC3A2, SLC43A2, SLC46A2, SLC7A5, SLC9A1, SLC9A8, SLU7, SMARCD3, SMDT1, SMIM15, SMIM19, SMIM3, SNAI1, SNAPIN, SNRNP35, SNRPA1, SNRPB2, SNX2, SOD2, SPINT1, SPTSSA, SQSTM1, SRA1, SRGN, SRP9, SRRM1, SRSF2, SRSF3, SRSF5, SRSF7, SSB, STAC3, STK17B, STX11, SUB1, SUCLG1, SUMO3, SUPT4H1, SYNGR1, TAF12, TAF1D, TAF9, TAGAP, TALDO1, TAMALIN, TANK, TAPBPL, TBC1D7, TBK1, TCN2, TFAM, TGFBI, TGIF1, THBS1, THOC7, THYN1, TIMM13, TIPARP, TIPE2, TKFC, TM2D3, TMED5, TMEM107, TMEM123, TMEM138, TMEM14B, TMEM14C, TMEM176B, TMEM230, TMEM70, TMEM91, TNF, TNFAIP3, TNFAIP6, TNFAIP8, TNFSF13, TNFSF14, TNNT1, TOM1, TOMM22, TOR1A, TOR3A, TPRA1, TPRKB, TPST1, TRAPPC6A, TREM1, TRIM69, TRIQK, TRMT6, TSC22D2, TSC22D3, TSPAN4, TUBA4A, TXNDC11, TXNDC12, TXNDC9, TXNL1, UBA3, UBAC2, UBALD2, UBC, UBE2D3, UBE2E1, UBE2L3, UBE2V2, UBL7, UQCRC2, UQCRH, URM1, USP12, USP16, USP36, VAMP3, VAPA, VDAC2, VDAC3, VIM, VPS37B, WBP1, WBP11, WDR33, WDR45B, WDR74, WTAP, XAF1, XBP1, YBEY, YPEL5, YTHDF3, YWHAZ, ZBTB1, ZBTB10, ZBTB43, ZC3H12A, ZC3H15, ZCCHC2, ZCWPW2, ZFAND5, ZFAND6, ZFHX3, ZFP36, ZFP36L1, ZFY, ZMAT5, ZMIZ1, ZNF267, ZNF394, ZNF428, ZNF668, ZNF787, ZNG1A, ZNG1E
Column: Supplementaryfile1.xlsx-Sheet6-Unnamed_1

Genes (450): ACSL1, ADAR, AGPAT3, AIF1, AKR1A1, ANKRD22, ANXA4, ANXA6, AP1S2, APOBEC3A, APOL6, ARLN, ARPC5, ATF5, ATG3, ATOX1, ATP5F1D, ATP5MF, ATP6V0E1, ATP6V1B2, ATP6V1G1, AURKAIP1, B2M, B4GALT5, BAZ1A, BCL2A1, BLOC1S2, BLVRA, BRI3, BST1, BST2, C14orf119, C19orf38, C1D, CACYBP, CALCOCO2, CALHM6, CALM3, CARS2, CASP1, CASP4, CBR1, CCR1, CCR2, CCT3, CCT8, CD164, CD300A, CD300E, CD37, CD47, CD48, CD63, CD74, CD86, CDV3, CES1, CGGBP1, CHCHD10, CHMP5, CIAO2A, CIAO2B, CIMAP1B, CLEC2B, CLU, CMPK2, CNDP2, CNIH4, COA3, COPZ1, COX5B, COX6A1, COX7A2, COX7B, COX8A, CREG1, CTSA, CTSB, CTSS, CUL1, CYBA, CYBB, DDX60L, DECR1, DEK, DNAJA1, DRAP1, DTX3L, DUSP3, DYNLL1, DYNLT1, DYSF, EFHD2, EIF2AK2, ELOB, EMC7, EPSTI1, ERP44, ETFB, EVI2A, FBXO6, FCER1G, FCGR1A, FCGR2A, FDFT1, FGD2, FGL2, FKBP4, FPR2, FTL, FYB1, GAA, GABARAP, GBP1, GBP2, GBP4, GBP5, GCA, GCH1, GIMAP1, GIMAP2, GIMAP4, GIMAP7, GIMAP8, GLIPR2, GLMP, GLRX, GM2A, GNG10, GNS, GOLM1, GPBAR1, GPBP1, GRN, GSDMD, GSTK1, GSTO1, H1-2, H1-3, H1-4, H2AC19, H2AC6, H2AJ, H4C3, HACD4, HAUS4, HCST, HELZ2, HERC5, HIF1A, HIGD2A, HIKESHI, HLA-A, HLA-B, HLA-C, HLA-DMA, HLA-DMB, HLA-DPA1, HLA-DPB1, HLA-DQB1, HLA-DRA, HLA-DRB1, HLA-E, HLA-F, HMGN2, HP, HSBP1, HSH2D, HSP90AA1, HSP90AB1, HSPA1A, HSPA6, HSPA8, HSPB1, HSPD1, HSPE1, HSPH1, ICAM2, IFI16, IFI27, IFI27L2, IFI30, IFI35, IFI44, IFI44L, IFI6, IFIH1, IFIT1, IFIT2, IFIT3, IFITM2, IFITM3, IGFLR1, IGSF6, IL1RN, IRF1, IRF2, IRF7, ISCU, ISG15, ISG20, ITGA4, ITM2B, JAK2, JOSD2, JPT1, KCTD12, KIAA0040, KRTCAP2, LAMP2, LAP3, LCP1, LEPROTL1, LGALS2, LGALS3BP, LGALS9, LMAN2, LMNB1, LMO2, LRRK2, LSP1, LY6E, LY86, LY96, LYSMD2, MARCKS, MAT2B, MAX, MCUB, MED28, MEFV, METTL9, MGST2, MIIP, MLKL, MMP24OS, MNDA, MOB1A, MPEG1, MPV17, MRPL16, MRPL18, MRPL27, MRPL36, MRPL52, MRPS18C, MS4A6A, MSRB1, MSRB2, MT1E, MT1F, MT1X, MT2A, MTHFD2, MTLN, MTPN, MX1, MX2, MYD88, MYL12A, MYOF, NADK, NAGK, NAPA, NCF4, NDUFA12, NDUFA3, NDUFAB1, NDUFB3, NDUFB7, NDUFC1, NDUFS6, NDUFS7, NFE2, NMI, NOP10, NPC2, NT5C3A, NUB1, NUCB1, NUDC, OAS1, OAS2, OAS3, OASL, ORMDL2, OSCAR, OTOF, PAK1, PAK2, PANK2, PARP10, PARP12, PARP14, PARP9, PCGF5, PCMT1, PDIA3, PDIA6, PFDN2, PHACTR2, PHF11, PIK3AP1, PILRA, PIM1, PLAAT4, PLAC8, PLEKHO1, PLSCR1, PML, POLR2F, POMP, PPA1, PPDPF, PRELID1, PRKAR1A, PSMA3, PSMA4, PSMA5, PSMA6, PSMB10, PSMB2, PSMB3, PSMB8, PSMB9, PSME1, PSME2, PSTPIP2, PTGES3, PTTG1IP, PYCARD, RAB11A, RAB20, RAB8A, RAB8B, RABGAP1L, RALB, RBCK1, RBP7, RBX1, RCSD1, RGS10, RHOG, RNASE2, RNF114, RNF181, RNF213, ROGDI, ROMO1, RPL28, RPL35, RPS4Y1, RSAD2, S100A11, S100A8, S100A9, SAMD4A, SAMD9, SAMD9L, SAP18, SAT2, SCAND1, SCARB2, SCIMP, SCO2, SEC61G, SECTM1, SELL, SEMA4D, SERPINA1, SERPING1, SHFL, SHISA5, SHTN1, SIGLEC1, SIRPB1, SLC27A3, SLC31A2, SLC71A2, SLFN5, SLIRP, SMCHD1, SMCO4, SMIM26, SNAP23, SNRPD1, SNRPG, SNX10, SNX20, SNX6, SOCS3, SP100, SP110, SPATS2L, SQOR, SRI, SSB, SSR3, STAT1, STAT2, STIP1, STOM, STX11, TAF10, TAP1, TAPBP, TCN2, TFEC, TGFB1, TMEM123, TMEM176A, TMEM179B, TMEM208, TMEM219, TMEM258, TMEM59, TMOD3, TMSB10, TMSB4X, TNFSF10, TNFSF13B, TNNT1, TOP1, TRAFD1, TRAPPC5, TRIM14, TRIM22, TRIM25, TRIM44, TRIM69, TUBA1B, TXN, TYMP, TYROBP, UBA7, UBE2D1, UBE2L3, UBE2L6, UQCR10, VAMP5, VNN2, VPS29, VSTM1, VTI1B, WARS1, XAF1, XPO1, ZC3HAV1, ZNFX1, ZNG1B
Column: Supplementaryfile1.xlsx-Sheet6-Unnamed_2

Genes (580): AAK1, AATF, ABHD5, ABR, ACADVL, ACIN1, ACTN4, ADAM15, ADAM17, ADAMTS2, ADAP1, ADAP2, ADGRE2, ADGRE5, ADPGK, ADRB2, AFF4, AGTPBP1, AHR, AKAP9, AKNA, AMPD2, ANKRD10, ANKRD11, ANKRD12, ANKRD13A, ANKRD13D, ANKRD44, AOAH, AP1B1, AP2A1, AP5B1, ARAP1, ARF4, ARHGAP26, ARHGAP27, ARHGAP30, ARHGAP4, ARHGAP45, ARHGAP9, ARHGEF1, ARID1A, ARID4B, ARIH1, ARL6IP1, ARL8B, ATF3, ATF6B, ATG16L2, ATP11A, ATP1B3, ATP2B1, ATRX, ATXN2L, AZI2, BACH1, BAZ1A, BAZ2A, BAZ2B, BCL10, BCL3, BCL6, BCLAF1, BHLHE40, BLOC1S6, BPTF, BRD2, BRD4, BRD7, BTG1, BTG2, C12orf57, C1orf122, CARD9, CBX4, CCDC12, CCDC18, CCDC85B, CCDC88A, CCDC88B, CCL3, CCL3L1, CCL4, CCL4L2, CCNL1, CD83, CDKN1A, CDKN1B, CFLAR, CHD1, CHMP1B, CIAO1, CIMAP1B, CITED2, CLEC7A, CLK1, CLTC, CMIP, CNOT2, CNPPD1, COLGALT1, COQ7, COX19, CPD, CPNE1, CSF3R, CSNK1A1, CSNK1D, CSNK1G2, CSRNP1, CTSD, CXCL2, CYBC1, CYCS, CYTH1, CYTH4, DDIT4, DDX18, DDX24, DDX39A, DDX3Y, DDX46, DDX60L, DEF8, DENND3, DENND4B, DESI1, DGKZ, DIAPH2, DMXL2, DNAJA1, DNAJB1, DNAJB6, DNAJC3, DNAJC5, DNTTIP2, DOCK2, DOCK5, DOCK8, DPH3, DPYD, DUS1L, DUSP1, DUSP2, DYNC1H1, DYSF, EGR1, EHD1, EIF3B, EIF4A2, EIF4A3, EIF4G1, EIF5, ELF2, EMC10, EMILIN2, EP300, EPS8, EREG, ERN1, ETF1, ETS2, ETV6, EWSR1, FAM133B, FAM177A1, FBXW5, FES, FGD3, FKBP15, FMNL1, FNBP1, FOS, FOSB, FOSL2, FOXO3, FOXP1, FRAT1, FYRD1, GADD45B, GADD45G, GCH1, GGNBP2, GLG1, GLS, GLUL, GNA15, GNAQ, GOLGA7, GPBP1, GPS1, GRK2, GSK3B, GTF2F1, H2AC19, H3-3B, HAX1, HECA, HELZ, HERPUD1, HEXA, HEXIM1, HGS, HIPK1, HK3, HLA-F, HNRNPA3, HNRNPAB, HNRNPL, HNRNPU, HNRNPUL1, HRH2, HSF1, HSP90AA1, HSPA1A, HSPA1B, HSPA9, HSPE1, ID2, IDI1, IDS, IER2, IER3, IER5, IER5L, IGF2R, IL10RA, IL17RA, IL1B, IL1RN, IL6R, INPP5D, INPPL1, INTS11, INTS6, IQSEC1, IRAK1, IRF1, IRF2BP2, IRS2, ITGAL, ITGAX, ITSN2, JAK2, JDP2, JMJD1C, JUN, JUNB, JUND, KAT8, KCNAB2, KDM2A, KDM5A, KDM6B, KLF10, KLF13, KLF2, KLF4, KLF6, KMT2E, KTN1, LCP2, LDLR, LFNG, LRP1, LRRK2, LTAP1, LUC7L3, LYST, MACF1, MAFB, MAFF, MAN2B1, MAN2C1, MAP1LC3B, MAP2K1, MAP3K2, MAP3K3, MAP3K8, MAP4K4, MAP7D1, MAPK14, MAPK8IP3, MARCKS, MARK3, MBD4, MBNL1, MCL1, MED13L, MED29, MEFV, METAP2, METRNL, MICAL1, MIDN, MIIP, MIS18BP1, MKNK2, MLKL, MLXIP, MOB3A, MPHOSPH8, MRPL55, MT-ATP6, MT-ATP8, MT-CO1, MT-CO2, MT-CO3, MT-CYB, MT-ND1, MT-ND2, MT-ND3, MT-ND4, MT-ND4L, MT-ND5, MT-ND6, MTCH1, MTMR14, MTX1, MXD1, MYCBP2, MYH9, MYO15B, MYO1F, MYO1G, MYO9B, NADSYN1, NAMPT, NAPRT, NBEAL2, NCOR1, NDUFV1, NFE2L2, NFIL3, NFKBIA, NFKBIZ, NIPBL, NLRC5, NLRP12, NLRP3, NOTCH2, NPEPPS, NR1H2, NR3C1, NR4A1, NR4A2, NRDC, NSD3, NUFIP2, NUP58, NXF1, OAZ2, OGA, OGT, OSBPL11, OXSR1, P4HB, PABPN1, PADI4, PAFAH1B1, PARP10, PARP14, PAXX, PCF11, PDCD6IP, PDE4B, PER1, PFDN6, PFKL, PGP, PHF20L1, PHF21A, PHF3, PHIP, PHYKPL, PIK3CD, PIM3, PITPNA, PKN1, PLAUR, PLD3, PLEC, PLEKHM2, PLK3, PLXDC2, PNISR, PNP, PNPLA6, PNRC1, POLR1H, POLR2A, PPIF, PPM1F, PPP1R10, PPP1R12A, PPP1R15A, PPP1R15B, PPP1R9B, PPP4R2, PPP4R3A, PRAM1, PREX1, PRKCB, PRP4K, PRPF38B, PRRC2A, PRRC2B, PTK2B, PTPRJ, PUM1, RAB11FIP1, RAB21, RAD23B, RAF1, RASSF4, RASSF5, RBBP6, RBM25, RBM33, RBM39, RBM47, RBM5, RBM6, REL, RELT, RGS2, RHBDF2, RHOB, RILPL2, RIN3, RNF144B, RNF145, RNF166, RNF213, RNPEPL1, ROCK1, RPL13A, RPL22L1, RPL23, RPS10, RPS11, RPS6KA4, RRP12, RSBN1L, RSRC2, RSRP1, RTF1, RUNX1, SAMSN1, SAR1B, SAT1, SCO2, SEC22B, SERTAD1, SERTAD2, SETX, SF1, SF3B1, SFPQ, SGK1, SH3BP2, SIAH2, SIGIRR, SIGLEC1, SIK3, SIPA1, SIRT7, SLC12A9, SLC15A3, SLC16A3, SLC24A4, SLC25A37, SLC2A3, SLC2A6, SLC38A2, SLC3A2, SLC43A2, SLC8A1, SLCO3A1, SLTM, SMARCD3, SMCHD1, SND1, SNX5, SOCS3, SOD2, SON, SOX4, SPAG9, SPG11, SPSB3, SRA1, SRRM2, SRSF10, SRSF11, SRSF2, SRSF7, SSH2, STAB1, STAT3, STAT5A, STAT6, STK10, STK17B, STX5, SULT1A1, SUN2, TACC1, TAF1D, TAGAP, TAOK3, TBC1D1, TCF25, TECR, TET2, TGFBR2, TGOLN2, TIPARP, TLE3, TLE4, TMEM107, TMEM91, TNFAIP2, TNFAIP3, TNFRSF14, TNRC18, TNRC6B, TOB1, TOM1, TOP1, TOX4, TPR, TRA2A, TRA2B, TRIB1, TRIM25, TRIM28, TRIM38, TRIM44, TRIP12, TRMT1, TSC22D3, TSPYL2, TTC7A, TUBA1A, TUBB4B, TUBGCP2, TUT7, TYK2, U2SURP, UBAC1, UBAC2, UBE2S, UBR4, UBXN11, UPP1, USP15, USP22, USP3, USP4, USP8, VPS36, VPS4B, WASHC1, WDFY2, WDR74, WNK1, WSB1, WTAP, XBP1, YME1L1, YTHDC1, YWHAG, YWHAH, ZEB2, ZFAND3, ZFAND5, ZFHX3, ZFP36, ZMIZ1
Column: Supplementaryfile1.xlsx-Sheet6-Unnamed_3

Genes (541): ABHD5, ACAP1, ACSL1, ADAM17, ADAM9, ADAR, ADM, ADRB2, AGFG1, AHSA1, AKIRIN2, ALOX5AP, ANKRD22, ANXA6, AP3S1, AP5B1, APOBEC3A, APOL6, AQP9, AREG, ARF4, ARL4A, ARL6IP1, ARL8A, ARLN, ASGR2, ASPH, ATOX1, ATP2A2, ATP5F1E, ATP5MK, ATP6V0C, ATP6V0E1, B2M, B3GAT3, B4GALT5, BASP1, BATF, BCL2A1, BLOC1S1, BLVRA, BST2, C12orf57, C18orf32, C1orf162, C3AR1, C5AR1, CACYBP, CALHM6, CALR, CARS2, CASP1, CASP4, CBR1, CCDC18, CCDC59, CCL4, CCL4L2, CCR1, CCT5, CD163, CD164, CD1D, CD300A, CD38, CD53, CD55, CD63, CD68, CD82, CD83, CDC26, CDK2AP2, CEBPB, CENPX, CES1, CFD, CFLAR, CHCHD7, CHMP5, CHORDC1, CIAO2B, CIMAP1B, CLEC2B, CLEC4D, CLEC4E, CLK1, CLU, CMC1, CMC2, CMPK2, CNDP2, CNIH4, COQ7, COX17, COX5B, COX6A1, COX7A2, COX7B, CREG1, CTSB, CTSC, CTSL, CUL1, CXCL1, CXCL16, CXCL2, CXCL8, CYBA, CYBB, CYBC1, CYRIB, CYSTM1, DAD1, DCXR, DDIT3, DDIT4, DDX60L, DEGS1, DNAJA1, DNAJB11, DNAJC1, DNAJC15, DNAJC3, DPH3, DRAP1, DTX3L, DYNLRB1, DYNLT1, EAF1, ECE1, EDEM2, EIF1B, EIF2AK2, EIF5A, ELF1, ELOC, EMC3, EMC7, EPSTI1, EREG, ERP44, ETS2, FAM117A, FBXL15, FBXO6, FCER1G, FCGR1A, FCGR2A, FCGR3A, FDPS, FFAR2, FKBP2, FKBP5, FLOT1, FLOT2, FMN1, FNDC3B, FOLR3, FOS, FPR1, FPR2, FTL, GADD45G, GBP1, GBP2, GBP4, GBP5, GCA, GCH1, GIMAP2, GIMAP4, GIMAP7, GK, GLUL, GM2A, GNAQ, GNG10, GNG5, GPR65, GRINA, GSDMD, GTF2B, GUK1, GYPC, H2AC19, H3-3B, H4C3, HAX1, HELZ2, HERC5, HERPUD1, HIF1A, HLA-A, HLA-B, HLA-C, HLA-DRA, HLA-DRB1, HLA-DRB5, HLA-E, HLA-F, HLX, HMGB2, HSBP1, HSH2D, HSP90AA1, HSP90AB1, HSP90B1, HSPA1A, HSPA5, HSPA6, HSPA8, HSPB1, HSPD1, HSPE1, HSPH1, HTATIP2, IDH1, IDI1, IFI16, IFI30, IFI35, IFI44, IFI44L, IFI6, IFIH1, IFIT1, IFIT2, IFIT3, IFITM1, IFITM2, IFITM3, IFNGR2, IFRD1, IGFLR1, IL1R2, IL1RN, IRF1, IRF7, ISG15, ISG20, JDP2, KCNE1, LAIR1, LAMP1, LAP3, LAT2, LCP2, LGALS3BP, LGALS9, LILRA5, LIPA, LITAF, LMAN2, LMNB1, LMO4, LRG1, LRPAP1, LTB4R, LY6E, LY96, LYSMD2, LYZ, MAGOH, MANF, MAP1LC3B, MARCO, MCEMP1, MCOLN1, MDH1, MED30, MED8, MFGE8, MGAT1, MIER1, MIIP, MKNK1, MLKL, MPLKIP, MRPL18, MRPL27, MRPS18C, MS4A4A, MS4A6A, MSRB1, MSRB2, MT1F, MT1X, MT2A, MTHFD2, MTHFS, MTLN, MX1, MX2, MYDGF, MYL12A, MYL12B, MYL6, N4BP1, NABP1, NAPA, NCF4, NCOA7, NDUFA1, NDUFA12, NDUFA13, NDUFA3, NDUFB3, NFE2, NFIL3, NIT1, NKG7, NMI, NOAZFP, NPC2, NRBF2, NRIP1, NSL1, NT5C2, NT5C3A, NUCB1, NUDT22, OAS1, OAS2, OAS3, OASL, OAZ1, ORMDL2, OSER1, P2RY13, PAF1, PAG1, PANK2, PARP10, PARP12, PARP14, PARP9, PCBD1, PCMT1, PDCD10, PDE4B, PDIA3, PDIA4, PDIA6, PDK4, PFDN2, PFKFB3, PGD, PGS1, PHC2, PHF11, PIM1, PLAAT3, PLAAT4, PLAC8, PLIN2, PLSCR1, PML, PNPLA6, POLR2K, POMP, PPIB, PPP1R15B, PPP2R2A, PPP4R2, PSENEN, PSMA3, PSMA4, PSMA5, PSMA6, PSMB3, PSMB5, PSMB8, PSMB9, PSMD11, PSME1, PSME2, PSTPIP2, PTGER2, PTGES3, PTGS2, RAB13, RAB20, RAB5C, RAB5IF, RAB8A, RABAC1, RALB, RBCK1, RBM8A, RBMS1, RBX1, RETN, RGS2, RILPL2, RIPOR2, RIT1, RNASE2, RNF139, RNF141, RNF144B, RNF149, RNF213, ROMO1, RRAGA, RSAD2, RSRC2, RTCB, RUNX1, S100A11, S100A12, S100A8, S100A9, SAMD9L, SAMSN1, SAP30, SAR1A, SASH3, SAT1, SCARB2, SCIMP, SDF2, SDF2L1, SDHD, SEC22B, SECTM1, SELENOF, SELENOK, SELENOW, SELL, SERF2, SERPINB9, SERPING1, SF3B5, SFT2D1, SH2B2, SHFL, SHISA5, SIGLEC1, SIGLEC10, SLA, SLC11A1, SLC25A37, SLC27A3, SLC39A8, SLC45A4, SLIRP, SMCHD1, SMCO4, SNRPB2, SOCS1, SOD2, SP100, SP110, SPATS2L, SPCS2, SPCS3, SPTLC2, SQOR, SRGN, SSB, SSR4, STARD3NL, STAT1, STAT2, STIP1, STK17B, STOM, STX11, STX8, STXBP2, SULT1B1, TAGAP, TAP1, TBK1, TCN2, TDP2, TFEC, THBS1, TIMM8B, TIMP1, TM2D3, TMBIM6, TMED5, TMED9, TMEM120A, TMEM123, TMEM150B, TMEM179B, TMEM208, TMEM59, TMUB1, TNFAIP3, TNFAIP6, TNFSF10, TNFSF12, TNFSF13, TNFSF13B, TOR1B, TPM4, TPST1, TRAFD1, TRIB1, TRIM14, TRIM21, TRIM22, TRIM25, TRIM56, TRIM69, TRMT112, TSPAN14, TXN, TYMP, TYROBP, UBAC2, UBALD2, UBAP1, UBB, UBE2D1, UBE2L6, UBE2S, UBL5, UFM1, UGP2, UPP1, UQCR10, USB1, VAMP5, VPS37B, VSIG4, WARS1, WDR26, WDR74, WTAP, XAF1, XBP1, YTHDF3, ZC3HAV1, ZDHHC20, ZFAND2A, ZNFX1
Column: Supplementaryfile1.xlsx-Sheet6-Unnamed_4

Paper: PMC13421420 (part 1 of 2)
